Paper: PMC5009820
Source: Rummagene, which extracts columns of genes from supplementary tables. Genes are given as human symbols even where the study used another organism, and not in the table's order.

Column: 12918_2016_Article_306.nxml--Gene_symbol
Caption: gene families, which are well known to be related to the progression of BC [2**4**]  Distribution of genes to functionally distinct gene families, by GSEAAKAP9CASC5MLLMLLT4MYH9NACANOTCH2NUMA1NUP98RNF213TET1WHSC1
Genes (24): ADGRV1, APC, BLTP1, CEP295, CHD9, CSMD1, DNAH9, DOCK9, DSP, DST, FSIP2, HERC1, KMT2A, MACF1, NOTCH2, RIF1, SYNE1, SYNE2, TTN, UBR4, VCAN, VPS13D, WDFY4, XIRP2

Column: 12918_2016_Article_306.nxml--Transcription_factors
Genes (25): AFDN, ARID1B, BPTF, BRD1, BRPF1, CASZ1, CHD3, CUX2, EP300, HIVEP1, KMT2A, LMO7, MED12, MGA, NCOR2, NSD2, PHF3, RERE, SALL2, SF1, SPEN, SREBF2, UBR4, ZFHX3, ZFHX4

Column: 12918_2016_Article_306.nxml--Protein_kinases
Genes (16): ALPK3, CDK20, CIT, EPHA1, GUCY2D, IRAK1, KALRN, LRRK1, MST1R, PRKDC, RPS6KA4, SPEG, STK36, TRRAP, TTN, WNK1

Column: 12918_2016_Article_306.nxml--Translocated_cancer_genes
Genes (12): AFDN, AKAP9, EP300, KMT2A, KNL1, MYH9, NACA, NSD2, NUMA1, NUP98, RNF213, TET1

Column: 12918_2016_Article_306.nxml--Oncogenes
Genes (12): AFDN, AKAP9, KMT2A, KNL1, MYH9, NACA, NOTCH2, NSD2, NUMA1, NUP98, RNF213, TET1
